Source: Rummagene, which extracts columns of genes from supplementary tables. Genes are given as human symbols even where the study used another organism, and not in the table's order.

Genes (15): CDK6, AKT3, ICAM1, CD274, CDK7, ABL1, CA9, BCR, AKT1, AKT2, BTK, CDK4, ABL2, CDK2, CA12
Column: ijms-23-05892.nxml--Drug
Caption: parameters for each of the anticancer targets used in this study are tabulated in **Table 3**  The coordinates of the grid box for all the anticancer targets used in the current studyABL1ABL2AKT1AKT2AKT3BCRBTKCA-IXCA-XIICDK2CDK4CDK6CDK7ICAM-1mTOR1mTOR2PD-L1

Paper: PMC9180621
